Paper: PMC7131892 (part 142 of 222)
Gene lists read by software from the paper's tables and supplementary files (Rummagene). Names were converted to human gene symbols, whatever the organism studied; row order is not kept.

Column: NIHMS1554664-supplement-Sup_DataSet_4.xlsx-GO_PD_AB-Unnamed_43
Genes (98): ACVR1C, AGXT, ATP10A, ATP13A2, ATXN1, AZI2, BST2, CCM2L, CD36, CD53, CDK1, CDK4, CDX2, CPN2, CRYAB, DNM1, DNMT3A, DPP10, DPY30, DUSP22, EIF2B5, EPHA5, ERBB3, GEMIN6, GNAI2, GREM1, HACE1, HIF1A, HSP90AB1, HSPD1, ICE1, IFT27, INPP5E, JAK2, JSRP1, KHSRP, KNSTRN, KYNU, LHX2, MCM2, MICALL1, MPP2, MTMR2, MYO3A, NECTIN2, NFASC, NMNAT2, NPPA, NTSR1, PAM, PDGFB, PDIA2, PHIP, PIAS4, PNPLA8, PPM1A, PPP1R12C, PREX1, PRKCD, PRMT5, PROK2, PSAP, PSMA3, PTPN4, RAB23, RAB26, RABEPK, RCOR1, REST, RNF40, RPIA, SENP1, SERINC5, SIRPG, SLC36A2, SLC52A1, SLC6A20, SLC8A1, SMAD5, STAT5A, SYPL2, SYT15, TESC, TLE5, TMEM106B, TRAF4, TRAF5, TSPAN15, UBR4, UCHL1, UNCX, USP45, VIPAS39, WDR45B, YWHAQ, ZEB2, ZNF593, ZP3

Column: NIHMS1554664-supplement-Sup_DataSet_4.xlsx-GO_PD_AB-Unnamed_44
Genes (98): ABL1, ADNP, ADORA1, AGBL4, ALDH4A1, ARF4, ARF6, ARG1, ASTL, BAG2, CACTIN, CASP5, CDHR5, CPB2, CPTP, CTNNB1, DCLK2, DHX9, DVL1, E2F1, ECI2, EPHA5, ERC1, FERMT1, FGFRL1, FZD6, FZR1, GRHPR, GTF2F1, HIF1A, HPS1, IL33R, IREB2, ITK, KCNE3, KIF13A, KLHL42, LGALS3, MCOLN2, METTL3, MT3, NECTIN1, NHERF1, NIN, NRG2, NRP1, ORC1, P2RY6, P4HB, PABPC4, PACSIN2, PDPR, PEBP1, PER1, PIGK, POR, PPP1R16B, PPP1R7, PTGIS, RAC3, RBPJ, RGS10, S100A12, SACS, SESN3, SLC18A3, SLC29A3, SLC34A1, SLC38A2, SLC44A2, SLC52A3, SLC7A13, SLC8A3, SLC8B1, SNAPC3, SNX3, SRSF12, STAMBP, STOM, SYBU, SYNJ1, TBC1D22B, TENT5B, TEX261, TMEM201, TP63, TRMT6, TRPM4, TSC1, TSLIG3A, UBE2T, UBE2W, UCN, UTP23, WASHC2A, WDR82, WNT5A, YEATS4

Column: NIHMS1554664-supplement-Sup_DataSet_4.xlsx-GO_PD_AB-Unnamed_45
Genes (93): AARS1, ADAM8, ADORA1, ALB, BAG3, BIRC5, BMP2, BRAP, C9, CBARP, CDO1, CSNK1D, CSNK2A1, CYLD, DIAPH1, DNMT3B, DRD2, F2, FGF17, FLAD1, GBX2, GPS2, GUCY1A1, HES1, HIP1R, HMGCR, HTR2A, ICAM1, ID2, IDH1, JAK2, JAM3, KCNA3, KDR, LGR5, MAPK3, MICALL1, MTCL2, NIBAN1, NOD1, NOP53, NPNT, NRP1, NUDT19, PALM, PCMT1, PDCD11, PDE6C, PDXK, PIAS2, PIGM, PKIA, PNPLA3, POR, PRDM9, PRNP, PSEN1, PSMC1, RAB3B, RCAN3, RNF43, ROBO1, SAXO6, SCFD1, SLC19A3, SLC32A1, SLC35B4, SLC6A5, SLC6A9, SLC75A1, SLU7, SMAD7, SMARCE1, SNAP25, SNAPC4, SPEF1, SPP1, SRD5A1, STAT3, STX3, TBC1D1, TBC1D12, TCF7L2, TEP1, TET3, TLR4, TMEM177, TNIK, TTYH1, UBR5, USP22, XRN1, ZC3H12A

Column: NIHMS1554664-supplement-Sup_DataSet_4.xlsx-GO_PD_AB-Unnamed_46
Genes (93): ABCA8, ACVR2B, ADRB2, AKR7A3, ALKBH2, APLP2, ASS1, ATF5, ATP6V1G3, BAG4, BIRC5, CAV1, CCL24, CD36, CDC45, COX11, CPNE6, CRH, CSGALNACT1, CYP2E1, DCLK2, DICER1, DNMT3A, EED, EHD1, EPHB2, FCER1G, FETUB, FLT1, FN1, FZR1, GATA4, GLG1, GRAP2, HDAC3, HNRNPC, HTR2A, IFT38, IL6, ILK, ITGA2, KATNBL1, KCNG2, KCNIP3, LDB2, MACIR, MAVS, MINDY2, NAGLU, NAPEPLD, NGEF, NLGN1, NOD2, NSD1, OSGEP, P2RX6, PARD6A, PCYT1A, PEX5, PLA2G2D, PPM1F, PPP1R8, PROKR2, PSIP1, PSMB5, PYURF, RAB24, RABGEF1, RBP4, RCAN2, RIT2, SALL1, SCAMP2, SIDT2, SIX2, SLC43A2, SLC6A17, SRFBP1, SRRM1, STUB1, STYXL1, SUN2, SYPL2, TBC1D10A, TRMT1L, TULP1, UBA52, UBE2K, UCN, VAV3, WNT3, ZAP70, ZNF143

Column: NIHMS1554664-supplement-Sup_DataSet_4.xlsx-GO_PD_AB-Unnamed_47
Genes (92): ACVR1, AGO1, AIMP2, AMIGO1, AOC3, APOD, ARPP19, ASPH, BIN1, CCL7, CD59, CDH2, COA6, CPLX3, CSF2RB, CST3, CTSZ, DAZL, DRD2, EEF1AKMT3, EPHA7, FKBP1B, GABRA2, GAP43, GBP1, GDF7, GOLGA5, GOLGA7, GPER1, GRIA4, HAP1, HOMER2, ICAM1, IFT20, IFT74, IL1R1, IL1R2, ITGA6, ITGB2, JUP, KLC3, KLK6, KMT2D, LGALS9, MAEA, MAP3K8, MAPK1, MAPK3, MEN1, MOB4, MYC, NAB2, NLRC4, NR2E1, NUMA1, PACSIN2, PDPK1, PID1, PLTP, POLR3K, PRSS12, PTEN, RAB11FIP1, RAC3, RHOD, RNF207, RPGRIP1L, RRP1B, SBF1, SELENOS, SERINC2, SET, SIX2, SLC13A5, SLC1A2, SLC25A15, SLC27A2, SLC2A5, SMAD2, SNRPD1, STUB1, TIPIN, TLE5, TMBIM1, TOLLIP, TRAT1, UBE2R2, USP6, VPS53, VSNL1, WNT4, YY1

Column: NIHMS1554664-supplement-Sup_DataSet_4.xlsx-GO_PD_AB-Unnamed_48
Genes (91): ABHD6, ACOXL, ACTB, ADAM10, AFAP1L2, AHCY, AMFR, AMHR2, ANGPT2, AOC2, APOA1, ARHGAP42, BCL10, BMP8B, CA2, CALM2, CAV1, CCL2, CCL7, CDS1, CIB1, CLTC, CMTM8, CNNM4, CTNNBIP1, DCAF7, DYNC1I1, FBXO45, FBXW4, FEZ1, FGFR2, FRMD6, GCH1, GNPNAT1, GPER1, GPI, IL33R, IRAK3, KCNIP1, LIG4, LIMK1, LRAT, LYN, MACROH2A2, MAP1LC3A, MAPKBP1, METTL8, MT3, MUC4, MUL1, NBEAL2, NCK1, NRXN1, NTSR1, NUMBL, PARK7, PDE2A, PDGFB, PIGF, PKHD1, POLR3D, PRND, PRPH2, PSME2, PTPA, RAB34, ROBO1, RRP1, SAG, SETMAR, SF1, SFRP1, SLA2, SLC11A2, SLC25A22, SLC38A7, SLC6A3, STRN, TAB1, TDRD1, TF, TGFBR2, THBS1, TKT, TMEM163, TRMT9B, TSC2, TUBB8B, USP29, WAC, XRCC5

Column: NIHMS1554664-supplement-Sup_DataSet_4.xlsx-GO_PD_AB-Unnamed_49
Genes (91): ABCG1, ACVR1B, ACY3, APP, ATG10, ATG2A, BAZ2A, CA2, CAT, CCL2, CCL8, CDKN3, CEBPB, CGAS, DAPK3, DCAF13, DCLK2, DIRAS1, DYDC1, EGLN2, EIF2B5, EVI5, FABP2, FABP6, FZD3, GBP1, GNMT, GPR65, HGSNAT, HSP90AA1, HSP90AB1, IL18R1, INS, IQCE, ITGAV, KCNA4, KCNC2, KIF23, KIRREL3, LEP, MACROH2A2, MAN2A1, MCRS1, MET, NDUFAF2, NLRC4, NOP53, P2RY6, PDYN, PGAM2, PIGU, POLR1C, PPIG, PPP1R1B, PPP4R4, PRNP, PROCR, PSMA7, PTEN, PTK6, PTPRS, RELB, RFK, SCNN1A, SERPIND1, SETD1A, SIRT4, SLC17A8, SLC47A1, SLC7A8, SMAD2, SMPD1, SNRNP70, SPATA13, SUMO1, SV2A, SYVN1, TACSTD2, TARBP2, TGFB3, TGFBR1, TNFAIP3, TNKS2, TRDN, TTBK1, TYSND1, USF1, USP39, USPL1, VOPP1, VTI1B

Column: NIHMS1554664-supplement-Sup_DataSet_4.xlsx-GO_PD_AB-Unnamed_50
Genes (89): ACTL6B, ACTR5, ALDH7A1, AMBRA1, AMH, APOA1, ARAP1, ARHGEF18, BMPR1B, CABIN1, CCL1, CCL8, CDC23, CDK6, CHRM1, CIRBP, CLEC4D, CNTN2, CRH, DHRS4, EEA1, EIF4A3, ESR1, FBXL15, FEZF2, FGF9, FKBP1B, GABRG2, GATA2, GLI3, GOLPH3L, GPER1, GRM6, GSTM1, GTPBP4, HNF4A, IL17D, IL18RAP, ILK, ITPK1, KIF11, KIF17, LGMN, LHX2, LRRK2, MAL, MAPT, MYLK3, NMT2, NOD2, NOL6, NSUN5, OR5AR1, OTP, OXA1L, OXT, P2RX4, PATZ1, PDPN, PEBP1, PIGG, PIK3R2, POLL, POLR2E, ROCK1, SBF2, SEC16A, SFRP5, SFXN5, SLC17A7, SLC36A4, SMN1, SNAPC5, SUZ12, TGFB1, TGFB2, TGFB3, TMPRSS3, TNFRSF21, TP53, TRAF5, TRH, TRIM24, TUFM, USP30, VAMP1, WT1, ZBTB7B, ZHX2

Column: NIHMS1554664-supplement-Sup_DataSet_4.xlsx-GO_PD_AB-Unnamed_51
Genes (88): ACVRL1, AGRN, AGT, AK1, ALDH1A1, BIRC5, BMS1, C2CD2L, CCL1, COMMD1, CRX, DDX23, DGKH, DGKQ, DLX5, DNAJB4, DPM3, DVL1, EHMT1, ENTR1, EP300, EPHA5, EPHB3, ERBB2, ERBB4, FBXL19, FGFR3, FLT1, FSCN3, GATA2, GLUD1, GNPTAB, GPAM, GSK3B, GSTM3, HSD3B7, ID4, ITGB1BP1, KCNQ5, KIF20B, KLHL22, LAIR1, MAPK8IP1, MCU, MED1, MPPE1, MSH6, MYD88, NF1, NME4, NPNT, P2RX2, P2RY12, PAK1, PDCD5, PDGFRB, PEX10, PIK3CG, POLR2G, POLR2L, PPM1A, PPP1R1A, PPP1R3C, PPP1R9B, PRDM12, PTCH1, RAP2B, RNF31, SHC1, SLA2, SLC15A4, SLC1A6, SLC25A18, SLC25A38, SLC26A7, SLC32A1, SMAD9, SMARCB1, STX3, TIMP3, TOP2B, UBE2S, UBXN1, USP14, USP15, VPS54, WNT3A, WWC1

Column: NIHMS1554664-supplement-Sup_DataSet_4.xlsx-GO_PD_AB-Unnamed_52
Genes (87): ADRA2A, ADRB2, APEX1, ARL6, ATP1A1, B2M, BARHL2, BECN1, BMP2K, BRSK2, CAPN3, CCS, CD274, CD300A, CDC34, CDH23, CSK, CYP2J2, DERL3, DNAJA1, DNM3, DPAGT1, EGR1, EXOSC5, FBXL20, FETUB, FKBP1B, FMN1, FNDC5, GATA2, GBA1, GLYCTK, GPR84, HAS1, HECW2, HNRNPU, HPCA, IGF1R, INA, INS, KCNMB2, KNCN, LRP8, LRRK2, MADCAM1, MAF1, MAPK3, MAPK8, MARCHF1, MASTL, NCS1, NFKB1, OGDH, PAM, PES1, PLD6, PPY, PRKCI, PRRT2, RAB23, RARG, RIPK1, RNF40, RPS3, RRP8, SEPTIN4, SERINC4, SERPINA4, SETD2, SLAMF1, SLC1A5, SLC25A26, SLC35B2, SLC60A2, SMAD7, SNRPE, SOX2, SPTB, SYNDIG1, SYT17, TGFB1, TSKU, TSR1, UNC5A, USP37, VRK1, ZDHHC5

Column: NIHMS1554664-supplement-Sup_DataSet_4.xlsx-GO_PD_AB-Unnamed_53
Genes (87): ACTA2, ACVR2A, ANP32E, ARHGAP18, ATOX1, BAAT, BLOC1S6, BRF1, CALM1, CAV2, CD226, CD46, CDC25A, CDC25B, CDK5RAP3, CDKN2D, CENPE, CHD8, CLVS2, COQ3, CRY2, CSF1R, DBP, DDT, DLG5, DRD3, DUOXA1, EEA1, ENY2, EZH2, FGF10, FIG4, FOXD1, GATA3, GJB2, GJC3, GLG1, GNAT1, GSKIP, GTPBP4, HTR5A, IL17A, KCNU1, MORC3, NHERF1, NLK, NLRP10, NOG, NTRK3, NUGGC, PDGFRL, PEX10, PEX19, PGM2, PIGG, PLA2G2E, POLR3D, PPIL2, PREX1, PRKAR1A, PRKCD, PSMD7, PTAFR, PTK2B, RBMS3, RMI1, RNF167, RPSA, SETD3, SF3A3, SGK3, SIRT1, SIRT6, SLC17A8, SLC1A1, SLC26A9, SLC27A2, SLC36A3, SLC7A11, SNU13, SOX1, STMN2, TIMP3, TUBA1A, USP44, VSTM5, WIPI2

Column: NIHMS1554664-supplement-Sup_DataSet_4.xlsx-GO_PD_AB-Unnamed_54
Genes (87): AMIGO1, AQP2, ASCL2, BHMT2, BPHL, BRAF, CARD9, CAV1, CCR2, CNTN2, CRTC1, CXCL12, DCUN1D4, DKK1, DNM1L, DPM3, DUOXA2, EIF2B5, ENSA, EPB41L5, EPHA1, EPO, ERBB2, EXOC5, GGA2, GHR, GHRL, GK2, GLI3, GMPPB, HMOX1, HOXB7, HSPH1, ICAM2, ILK, INHA, ITGAM, JAK2, KIF2B, KMT5A, LACC1, MTOR, MYH14, NCKAP1L, NEUROD1, NHERF1, NLRC4, NMU, NR4A2, PAPLN, PDZK1, PEX13, PLAT, PLEKHA1, POLR2F, POLR3C, PPIL2, PRPF39, RAB40C, RBX1, RER1, RGS12, RIPK2, RPL24, RSL1D1, S1PR2, SAMHD1, SDR16C5, SLC13A3, SLC36A2, SMURF2, SNX16, SOX1, STAU1, TACR3, TANK, TFEB, TH, TMC6, TNFAIP3, TP73, TSC1, USP10, USP6NL, VAMP2, VSX1, ZDHHC1

Column: NIHMS1554664-supplement-Sup_DataSet_4.xlsx-GO_PD_AB-Unnamed_55
Genes (85): ACP5, ACVR2B, ADRA1B, APC2, AURKA, BAG2, BAG5, C9orf72, CALM2, CCNB1IP1, CD274, CLTC, CNTN2, CTSH, CUBN, CYP1B1, CYTH2, DNM3, DRD1, DYRK1B, EHD1, EPHA2, F11R, FABP1, FGF22, FPR2, GPI, HEPHL1, HMGB1, INPP5F, KIF22, LAX1, LHX2, LRRK2, LYPLA1, MAN2A1, MTOR, NAMPT, NMNAT1, OXTR, PBX1, PEMT, PF4V1, PGAP3, PLD6, PPP1R9B, PRMT3, R3HDML, RAB17, RBKS, REP15, RFFL, RIC3, RUNX2, SAMD15, SKP1, SLC16A8, SLC25A32, SLC26A6, SLC34A1, SLC6A9, SMARCAD1, SMARCB1, SPPL3, SRSF10, STIMATE, STYXL1, SV2A, TENT2, TP53, TRPM2, TSPO, TULP2, UNC5B, USP20, USP31, VPS51, VWA2, WFS1, WNT2, WNT3A, WSB1, YTHDF1, ZMYND8, ZNF622

Column: NIHMS1554664-supplement-Sup_DataSet_4.xlsx-GO_PD_AB-Unnamed_56
Genes (82): ADORA2A, ADORA2B, AGXT, ALKBH1, APOA2, ARPP19, ARSB, ATP5PF, BCL9L, BIRC2, BIRC7, BTBD8, CAMK2A, CCP110, CDC123, CEACAM5, CEP164, CLCN2, CLN8, CRCP, CRYBA1, CSNK2A1, CYP2C9, DENND6A, DRD1, EFNA3, GAA, GDPD3, GHSR, GPN1, HMOX1, HOXA7, HYAL1, IFNA8, IGFBP3, IGSF5, IMP3, ISY1, KMT5C, LHX6, MAPK1, MAPT, MDFI, NCK1, NFATC2, NHERF1, PEX11A, PKP4, PLEK, POLD4, POU3F2, PRKCB, PRKCD, PTN, PXN, RAB3A, RAPGEF2, RARA, RFX3, RHOV, SLC25A29, SLC25A44, SLC2A5, SLC6A4, SLC6A5, SMYD3, SNAI3, STIP1, TAOK2, TFPI2, TGFBR1, TLR9, TMPRSS5, TYK2, UBE2D3, UQCRQ, USP8, VAV1, VTI1A, WAC, WNT1, ZDHHC3

Column: NIHMS1554664-supplement-Sup_DataSet_4.xlsx-GO_PD_AB-Unnamed_57
Genes (82): ABCC3, ABHD17A, ACOX2, ADRA1D, AP1S3, ARHGEF2, ASPN, ATP6V1A, AVP, B3GAT3, BMP4, BOK, CD320, CD53, CDC37, CEBPA, CEP126, CLEC12A, CLU, COPS4, CPLX1, CPPED1, CSF3, CXCL12, CYP2C8, DCC, DICER1, DLX2, DNTTIP1, E2F1, EPHA5, FBLL1, FMC1-LUC7L2, FOXD3, FZD1, GHRHR, GRIK5, GUF1, HAND1, HES5, HMOX1, HSP90AB1, HSPA8, IL1A, INHBA, LLGL2, MACO1, MEN1, MT1X, MUC1, MUL1, NDEL1, NEUROD6, NF1, NOP53, NPRL2, PDGFB, PEX13, PIGX, PIK3CG, PLA2G2E, PLA2G4C, POLE, PPARG, PRNP, PRPF19, RAB6C, RAD21, RELA, RHOC, RIF1, RNF24, RRS1, RUNX1, SAG, SASH1, SIRT3, SNX16, SRGN, TBCK, TFF1, TICAM2

Column: NIHMS1554664-supplement-Sup_DataSet_4.xlsx-GO_PD_AB-Unnamed_58
Genes (79): ABCA1, ACVR1C, ADARB1, AGXT, AKAP3, ANKRD27, AQP5, ATP6V1B1, BABAM1, BAG2, BAG4, BIRC2, BOLL, CASP2, CCL20, CDK5, CHMP4B, COBL, CSAD, DCDC2, DEGS1, EGFR, ENG, EPB41L5, EYA1, FCRL3, FGF8, GAK, GFI1B, IGF2, IL19, INPP5F, INSR, JAK3, KIF1A, LDB1, LMBRD1, MTMR12, MYH9, NOP56, OLR1, P2RX2, PEMT, PICALM, PIKFYVE, PKN1, PLEKHA4, POLR2A, PPP1R1B, PTK2B, RNF125, RNF31, RPS6KB1, S100A13, SCN8A, SERPIND1, SERPINE1, SHANK3, SLC75A1, SMARCA2, SOX9, SPHK1, SUN1, TAB1, TALDO1, THUMPD3, TMEM79, TOX3, TRIB3, ULK1, UTP11, VAMP2, VAX2, WDR20, WDR5, WLS, WNT5B, WNT9B, ZNF345

Column: NIHMS1554664-supplement-Sup_DataSet_4.xlsx-GO_PD_AB-Unnamed_59
Genes (75): ABCD2, ANO6, AP2A1, ARFIP1, ARRDC3, BMP2, BMPR1A, C1QBP, CALM3, CBL, CCN1, CCR2, CDK5RAP1, CLIC4, CLIP3, CST3, CST9L, CYP11B2, CYP1A1, DERL3, DNAJB8, EP300, EPHA1, EPHA4, FOLR1, FSCN3, GATA3, GDPGP1, GRHL3, GSDME, HES5, IL1B, IL1R2, INHA, ITGA4, KAT2A, LARP1, LBH, LGMN, LMBRD1, MET, MIB1, MTMR9, NEUROD1, NSF, OXTR, PAX4, PIGO, PKD2, POSTN, PPP1R1C, PRMT6, QSOX2, RAB3GAP1, RAP2B, RBL2, RFFL, RFTN2, ROCK2, RPE65, RPS3, S100A5, SALL3, SCNN1A, SEZ6L2, SLC22A13, SLC38A2, SMYD5, STOM, SZT2, TBL3, TCF7, TFPT, TSC1, USP3

Column: NIHMS1554664-supplement-Sup_DataSet_4.xlsx-GO_PD_AB-Unnamed_60
Genes (74): ADAP1, ALDH1L2, AP1S1, ARHGEF10L, ATG4B, CHGA, CHRM2, CMSS1, CRIPTO, CST3, CYP1A2, DBNL, ELAPOR1, EN1, ENHO, EPHB6, EZH1, F5, FCHSD1, FOLR3, GDF5, HNRNPU, HPCA, HSP90AB1, ID2, IDH2, IL1R1, INAVA, KPTN, KRT8, LHFPL5, LSM1, MAPT, MFSD2A, MGRN1, MTOR, NCK1, NHERF1, NTRK2, PBLD, PDE4D, PIK3CA, PLXNA4, POLR3C, PPP1R1A, PPP2CB, PPP2R5E, PROX1, PTPRJ, PXMP2, RAD51C, RAP2B, RHOBTB3, RMND1, RPRD1B, RPS6KA5, SASH1, SDC4, SERGEF, SERPINE1, SLC19A1, SLC39A13, SMARCD3, SNCA, SNX8, TBC1D30, TIMP3, TRAT1, TRPS1, TSHB, UBE3A, USP14, USP21, USP42

Column: NIHMS1554664-supplement-Sup_DataSet_4.xlsx-GO_PD_AB-Unnamed_61
Genes (72): ABITRAM, AKAP10, ALDH1A3, ANG, BBS9, BDKRB1, CBL, CCSAP, CDC34, CEBPB, COG5, CRIM1, CST4, CTLA4, DNLZ, ECI2, EZH2, F2R, FABP1, FBXO31, FBXO9, FGF4, ID1, IL36R, ITPKA, KAT6A, KCNE3, LAMTOR1, LAX1, MCEMP1, MDM2, MFN2, MGST3, MINDY1, MTMR4, N4BP1, NOC4L, OLIG2, PEX11A, PID1, PPP1R9B, PPP4R1, PSMA2, PSMA6, RBFA, RHBDF2, RNF207, RYK, SALL3, SCAMP5, SERPINA4, SETDB2, SETX, SLC1A2, SLC22A1, SNX8, SOX9, STK39, SUMO1, TESK1, TGIF2, TIMM50, TIPRL, TMEM106B, TULP1, URI1, USP16, USP4, YRDC, YWHAG, ZDHHC16, ZEB2

Column: NIHMS1554664-supplement-Sup_DataSet_4.xlsx-GO_PD_AB-Unnamed_62
Genes (70): AHR, AMIGO1, BBS2, BPIFB1, BRIP1, CILK1, COL1A1, CYP27C1, DDAH1, DVL1, ENSA, F11R, FBLL1, FBXL4, FCAR, FGF8, GALNTL5, GNAT1, GSX1, INPP5F, KCNB2, KMO, LY9, MERTK, MMP9, MS4A3, NDFIP1, NFKBIA, NUDT19, NUFIP1, OR4E2, PAPLN, PARK7, PIGG, PLD3, PLD4, PLEKHA1, PRIM1, PRKAR1A, PTPN6, RACGAP1, RAP1GAP, RORC, RPUSD3, RUVBL1, SH3RF2, SIK2, SLC25A22, SLC26A6, SLC67A1, SSBP1, STUB1, STX12, TEK, TGFBR1, TPMT, TRIOBP, TSC2, TTLL5, TWSG1, UCN, USP14, USP53, USP8, VAMP5, WDR48, WFDC2, YWHAE, ZC3H12A, ZNF148

Column: NIHMS1554664-supplement-Sup_DataSet_4.xlsx-GO_PD_AB-Unnamed_63
Genes (68): ABAT, ADAM8, ADORA2A, AKR1C1, ALKBH8, ANGPT4, ARHGEF1, ARNT, BBS2, CALM2, CCL20, CCR6, CD40, CLASP2, CNTN2, COG1, DENND6B, DMTN, EFNB3, EMX2, EPHB1, EZH2, FANCC, FBXO7, GATA4, GBF1, GBP3, GDF1, GORASP1, HERC1, HPCA, INPP5K, MAD2L2, MINDY3, MMP9, MOGAT2, MZB1, NCK1, NOC2L, PAPSS2, PDS5B, PF4V1, PKN1, PLPPR2, PPARD, PPP1R9B, PPP2R2B, PSD4, RAB3GAP2, RHAG, RIGI, RIOK3, RNF40, RUVBL2, SETX, SLC17A8, SLC1A2, SMURF2, SNAP47, SPINT3, SYK, TLR9, TMEM63A, TPST1, TYRP1, UBE3A, UQCRQ, ZDHHC21

Column: NIHMS1554664-supplement-Sup_DataSet_4.xlsx-GO_PD_AB-Unnamed_64
Genes (66): ABHD17B, ADRA2C, AKR1C3, AP1G1, ATG101, BMF, BMP7, CD47, DCLK2, EHD1, EPHX1, EPPIN, FBXO11, GATA3, GBP1, GDF15, GLI3, HCK, HERC1, IGFBP3, INSR, INTS6, ITGB2, KIT, LRRC17, MAP2K6, MAPT, MDK, NCOA1, NEUROD4, NOD2, NPR3, PAPOLB, PARK7, PIM1, PINK1, POMC, PPP1R15B, PPP2R1A, PRKCB, PRPH2, PSEN2, PTGDS, R3HDML, RBX1, RNF19B, RRP7A, SH3PXD2A, SHH, SLC10A2, SLC22A2, SLC47A2, SNX25, STMN1, SYT11, TAS2R4, TGFBR2, TMEM43, TRPM4, USP33, WNT4, YEATS2, YWHAE, ZDHHC22, ZNF703, ZUP1

Column: NIHMS1554664-supplement-Sup_DataSet_4.xlsx-GO_PD_AB-Unnamed_65
Genes (65): ACTN2, ASCL1, ATG4C, ATIC, ATP1A1, CACNA1H, CAMKK2, CDC50A, CNGA3, CTSZ, DRD2, EARS2, EGR1, ESR1, FBXO2, FGFR4, FLT1, FZD6, GATA5, GBA1, GNAT1, HCK, HGSNAT, HPS5, KCNA1, KIF5B, LAPTM4B, LARP4, LHX2, MACF1, MAD2L1, MAK16, MAPK8, MFN1, NCOR2, NEK2, NFKBID, NMU, NPY2R, NR1I2, OTULIN, PDE4C, PDGFRB, PFDN5, POLR2J2, PPARGC1A, PRR7, PSMA1, PSMD3, RAB11FIP2, RANGAP1, RCAN1, SIRPA, SLC25A33, SLC36A4, SOAT2, SYT4, TEPSIN, TRPV2, UBE2W, UCP1, USP14, VIL1, WNT6, ZC3H12A

Column: NIHMS1554664-supplement-Sup_DataSet_4.xlsx-GO_PD_AB-Unnamed_66
Genes (66): ADORA2A, ALK, ANXA10, ARPC2, B3GAT3, BECN1, BIRC7, C12orf57, CALM3, CHRM1, CORO1A, CRCP, CYP1A1, DDR2, DNAH1, DNAJC3, DOCK4, ETFDH, FBXO6, FGF6, FGFR1, FOLR1, HNRNPC, ITGB1BP1, IVNS1ABP, KDM4C, LAIR1, MAP9, MBOAT4, MCRS1, METTL5, MTFMT, MTMR4, MTMR9, NCEH1, PHOX2A, PIK3CD, PLEKHA1, PON3, PRKCD, PRKG1, PRPF40A, PSMA3, PSMD11, PTEN, PTGIS, PTPN22, PWP2, RAB8A, RPL26, SEC14L1, SHPK, SLC25A12, SLC25A41, SMAD7, SOX9, SPART, SVIP, TMEM108, UBE3A, UBR5, UCHL1, VTCN1, VWF, WLS, ZPR1

Column: NIHMS1554664-supplement-Sup_DataSet_4.xlsx-GO_PD_AB-Unnamed_67
Genes (64): ADA, ADCYAP1R1, ATG14, AVP, BLM, CBL, CBLL1, CDC20, CDK5R2, CEP295, CKB, CLCN3, CLEC4C, COG7, DPM3, EIF5A2, EIF6, EPHA5, ESRRA, FPGT, FRK, GATA3, GHRH, HIF1A, IFIT2, INTS9, ITGAM, KAT2A, LDLR, LRP4, MAPK3, MED1, MUC13, NDUFAF2, NEK4, P2RX2, PARK7, PCK1, PLCH1, PODXL, PPP1R1C, PPP1R35, PRKCD, PRNP, PTPN6, PTPRZ1, RAI1, RAPGEF2, RFX4, RGCC, RPE, RSAD2, SETD1B, SETDB1, SLC25A18, SMO, SNRNP70, STAR, TGFBR2, TOX4, TVP23B, UBE3D, USP43, WFDC1

Column: NIHMS1554664-supplement-Sup_DataSet_4.xlsx-GO_PD_AB-Unnamed_68
Genes (64): ACOD1, ADH4, ADTRP, AKAP6, ALOX12B, AMHR2, ANXA1, BST2, C5AR2, CCDC88A, CCL22, CD40, CEACAM3, CENPW, CNRIP1, CST9L, CTNNB1, EGFR, EHD1, FBXO24, FGF20, GLYAT, GOLGA2, INTS10, KCNC1, LEP, LRRK2, MAX, METTL21C, MICOS10, MST1R, MSX2, MYO1B, NECTIN1, NR2E1, NRAS, OTP, OTUD6B, POLR2M, PPAN-P2RY11, PPP1R16A, PPP1R37, PPP3CB, RAB31, RELA, RGS10, RGS2, SGTA, SLC25A10, SLC6A4, SMARCC1, SMC3, SMURF2, SNX15, SOX6, SOX9, SYK, TEK, TMEM175, TNFAIP3, TSC1, TTK, UCN, WDR76

Column: NIHMS1554664-supplement-Sup_DataSet_4.xlsx-GO_PD_AB-Unnamed_69
Genes (62): ACSL1, AXL, CALCA, CAT, CBX5, CCL17, CKAP2L, CST3, DDX5, DNAH6, DRD2, EMC6, FBXL5, FOXB1, FPR2, GCNT2, GCSH, GNA13, GSN, HAVCR2, HBEGF, HIP1R, IL1B, ITGA2, JAM3, MASTL, MINPP1, MTOR, NGDN, NOP53, NSG1, OAZ1, OSBP, PIH1D1, PNLIP, PPP2R5E, PPP4R2, PTEN, PTPN2, RAPGEF3, RHOJ, RPEL1, SCAF8, SLC11A2, SLC18A2, SLC19A2, SLC36A3, SMPDL3B, SRF, TARM1, TEX14, TFAM, TOMM20, TRADD, TRIB3, TRIM72, UBAC2, UBE2R2, USP15, USP25, USP46, ZDHHC20

Column: NIHMS1554664-supplement-Sup_DataSet_4.xlsx-GO_PD_AB-Unnamed_70
Genes (63): ADAMTS7, ALAD, ANXA1, APOA5, ARF4, ARPC3, BIRC2, CCRL2, CLK4, CLN6, CNP, CNR1, CST4, EGR1, FAM161A, FBXW4, FOXA1, FOXB1, GRB2, HJV, HM13, HOGA1, IL17F, IL6, ILK, INPP5F, KIF17, KIRREL3, KLF2, KNG1, LEMD3, LHPP, LMTK2, MAP6D1, MAPK3, NAGLU, NAT2, NSG2, ORMDL3, PAWR, PHB2, PIK3CA, PNMT, PPP4R1, RAB23, RASIP1, RBBP6, RIMS1, RPUSD4, SELENOS, SIGLEC14, SIRT1, SLC34A1, SLC36A2, SLC7A6, SLC9A4, SLPI, SMARCA4, TRMT1, UBTF, URI1, USP16, WNT5A

Column: NIHMS1554664-supplement-Sup_DataSet_4.xlsx-GO_PD_AB-Unnamed_71
Genes (61): APOC3, ARG1, ATG4D, ATP6V1E1, B4GAT1, CBR3, CCDC14, CCR2, CD36, CDK1, CLEC12A, DBNL, DLL4, EPO, ERC1, FADS1, FBXL15, FLT3, GATA4, GSK3A, GTF2F1, HES1, HLF, HRG, ID4, IFT46, ITK, KCNA1, KCNC3, KIF4B, LGALS3, LILRB4, MACROH2A2, MAP1LC3A, METTL3, MGAM, MTMR4, NMI, OXTR, PPP1R36, PRDM15, PRODH2, PSMD9, RAB43, ROR2, RPL5, SERPINF2, SETD6, SH3RF2, SLC18A3, SLC7A5, SNAPC2, SNX3, STAT3, TAOK2, TFPI2, TRARG1, TRIM37, WFDC2, ZDHHC23, ZNF451

Column: NIHMS1554664-supplement-Sup_DataSet_4.xlsx-GO_PD_AB-Unnamed_72
Genes (60): ABCG2, ADORA2A, ALK, AOC3, ATP6V0E1, BASP1, CAMTA2, CHI3L1, CLEC5A, CYP3A7, DIAPH1, DUSP22, DUSP3, FOXP1, GGCX, GPS2, HAP1, IL33, IL5, INSR, JOSD2, LARP6, MAP2K6, MDFIC, METTL25B, MLST8, NEURL1, NEUROG1, OLR1, PEDS1-UBE2V1, PIGP, PIK3CG, PITPNM1, PKD2, PKHD1, PPP1R14D, PPP2R2B, PPT1, PTH, PTN, PYCARD, RAB11FIP4, RAB6A, RIT2, RPS16, RWDD3, SETD1A, SKIL, SLC39A10, SLC6A9, SMAD7, SOCS1, SPINT3, SYMPK, TULP1, TWIST1, USP5, XPO1, YIF1A, ZNF350

Column: NIHMS1554664-supplement-Sup_DataSet_4.xlsx-GO_PD_AB-Unnamed_73
Genes (59): ACAP2, AKR7A3, ATP6V0A2, AXIN1, BOK, CBLIF, CECR2, CHRM5, CUL2, CXCR2, DPYSL3, EPPIN, FBL, FGF1, FRS2, GRIA4, HSPB1, ID1, IFNA21, INSR, IRAK2, MET, MTSS2, MYH3, NMI, NMU, NPHP4, NR3C1, NUMA1, OS9, PLCG2, PPP1R15B, PROC, PROP1, PYY, RBSN, RNF114, RTN4, SETDB1, SGK3, SLC25A2, SLC25A29, SLC25A33, SLCO4C1, SMARCD2, SNX3, STAMBP, STC1, SYNPO2, SYT10, TADA3, TNFRSF10A, TNPO1, TRUB2, TVP23C, USP24, VTCN1, WDR35, ZDHHC17

Column: NIHMS1554664-supplement-Sup_DataSet_4.xlsx-GO_PD_AB-Unnamed_74
Genes (59): ACTR8, AKR1C1, ANO6, ANXA1, BCL10, CD247, CD34, CDK5R1, CLVS1, CORO1B, CPEB4, DNAH7, EEF2, ELFN2, ETS1, FARP1, GHSR, HACE1, HLCS, ID2, IQCB1, KAT2A, LCP1, MAPK10, MYSM1, PDGFRB, PGAP1, PIKFYVE, PIN1, PLEK, PPP1R17, PPP1R1B, PTPN5, RAB11FIP5, RAB25, RBCK1, RCAN1, RIC1, RIPK2, RPL23, RPS19, S100A12, SERPINF1, SLC22A5, SMAD5, SMARCB1, SMYD2, SOSTDC1, SOX9, SP1, STUB1, SULF1, TAL2, TBC1D14, TGFB1, TMEM70, TULP1, UBE2S, USP14

Column: NIHMS1554664-supplement-Sup_DataSet_4.xlsx-GO_PD_AB-Unnamed_75
Genes (59): ALDH1A3, ANXA1, ATP8A2, BBOF1, BMPR1B, CALM3, CALN1, CAPZA1, CMBL, CNTNAP4, DBN1, DLX2, ELOB, ERBB4, EZH1, FBXL12, FBXL20, HAVCR2, HCST, HIRA, IKBKB, IL10, INHBA, IPO11, ITGB4, LIME1, METTL14, MYO1G, N4BP1, NOP53, PARL, PDE6A, PIGN, PIK3C2B, POLR2G, POTEE, PPARGC1A, PPP1R14A, PRKCG, RAP2B, RGP1, RHOD, RNF152, RPS19, SERPINA3, SERPINE1, SLC26A6, SLC30A3, SNX3, SRSF2, TNKS, TNS2, USP1, USP4, WFIKKN1, WNT5A, XCL1, ZAP70, ZFP36L1

Column: NIHMS1554664-supplement-Sup_DataSet_4.xlsx-GO_PD_AB-Unnamed_76
Genes (58): ADGRG3, ANKZF1, ASAP1, BECN1, CEACAM5, CEP89, CIB2, CPT1A, CSF1R, CYP2C19, DLG4, DNM1L, EFEMP1, ELL, EPB41L5, F3, FBXL16, FFAR3, GOLPH3, GPAA1, GPNMB, GRB2, HDAC5, HOOK1, HSPD1, IL36RN, KCNIP3, KDF1, LAT, LEF1, MAP3K7, MBP, PDE6B, PEMT, PIN1, POU3F2, PPM1H, PPP1R35, PRKAG2, PXMP2, RNF40, RNF43, SETD7, SLC24A5, SLC36A1, SLC5A8, SMO, SNX17, SOX10, STK3, SUFU, TNR, TPCN2, TRPV1, UPF3A, WDR48, WFDC1, ZEB2

Column: NIHMS1554664-supplement-Sup_DataSet_4.xlsx-GO_PD_AB-Unnamed_77
Genes (58): ACVR1, ALPL, AMH, ANAPC13, ASPN, ATXN7, AURKB, BBS9, CALM1, CCN3, CDK5RAP3, CHMP3, COL2A1, DOCK3, DRD1, DUS4L, EPHB3, ERMN, FCRL3, GNA13, GNAT2, GPR21, HDAC1, HMGXB4, IGF2R, IL6, INO80D, KCNE3, KDR, LAPTM4B, LPO, MCEMP1, NFAM1, NQO1, NSD2, NSD3, PDE6B, PIK3R2, PLAT, PTAFR, PTPN6, RCAN2, REEP2, RTN4, SLC22A5, SLC25A19, SNX17, STK16, SVIP, TICAM1, TIMELESS, TMEM165, TNFRSF21, TRIM37, TTBK2, TXN, ZDHHC20, ZDHHC5

Column: NIHMS1554664-supplement-Sup_DataSet_4.xlsx-GO_PD_AB-Unnamed_78
Genes (57): AAK1, ABI1, ACVRL1, ADAMTS7, AGTPBP1, ASF1A, CBX7, CCDC88A, CCN3, CD207, CDC16, DGAT1, DNAI1, EPHA10, EPHA4, FNDC4, GARS1, GNAT2, GRB2, GSTM4, HABP4, HTR5A, IFNA6, IGLL5, IL33, IMMP2L, MAG, NDFIP1, NDUFS3, NT5DC3, NTMT1, OPRM1, PIAS4, PITX2, PLD2, PPARGC1A, PPP1R16A, PPP1R3B, PSMD14, PTPN1, PYM1, RCC2, RELN, RNF167, RPH3A, SCAMP5, SERPING1, SLC25A23, SPOCK2, STK39, SYNE4, TNFRSF10A, UBE2W, UBQLN1, UCHL5, ZC3H12A, ZDHHC18

Column: NIHMS1554664-supplement-Sup_DataSet_4.xlsx-GO_PD_AB-Unnamed_79
Genes (56): ADORA2A, AGT, AHI1, APC, APOC3, CD226, CDC42EP4, CHMP3, CTSV, DYRK1A, EEF1AKMT1, FCAR, GPI, GSTA4, IFIH1, IFNA8, IL15, IL33, INHA, IRGM, KIF16B, LRRC32, MAPT, MED31, MYO1C, NF1, NRP2, OR2A4, PCSK6, PIAS3, PIH1D1, PIK3C2B, PIK3CG, PPP1R9B, PPP4R2, PRDM13, PRKD2, PTCD1, PTP4A1, ROR1, RPS9, SENP2, SLC2A1, SMDT1, SOS2, STK16, SYS1, TANK, TRAK2, UBE3A, UBE4B, UBXN2A, VMA22, WLS, ZNF304, ZNF830

Column: NIHMS1554664-supplement-Sup_DataSet_4.xlsx-GO_PD_AB-Unnamed_80
Genes (55): ACTL6A, AIMP2, ALKBH1, AP4M1, APRT, ARFGEF2, ARHGEF4, ATPSCKMT, BAP1, BIRC5, CACTIN, CAMK4, CAV1, CNTRL, CSF1R, DPYSL5, EIF4G2, EPHA4, EPHB4, GPLD1, HBZ, HSF1, IL1RN, INO80B, ITGA2, KAT2B, LMTK2, LRRC32, LRRK2, MYO7A, NAT1, NGF, P2RX2, PAIP1, PER2, PEX12, PIAS4, PIGY, PIK3CA, PLEKHB2, PLEKHM2, PPM1B, PPP2R2D, PRKAR1A, PROX1, SGTA, SLC26A6, SRF, STK11, STX17, TMEM63A, TOB1, TRIM21, UBE2D2, WNT10A

Column: NIHMS1554664-supplement-Sup_DataSet_4.xlsx-GO_PD_AB-Unnamed_81
Genes (53): AKR1C3, ANKLE2, APOBEC1, APOC3, AQP3, ARNT2, CCL24, CD47, CNNM4, CPEB1, CREB1, CYRIB, DAB2IP, EDNRB, EMILIN1, EYA4, FBXW9, GATA6, GPI, ID2, IGF2R, KAT2B, KATNA1, KIF14, MAPKBP1, MYO7A, NEB, NES, OPRD1, OTUD4, PER2, PEX6, PLAU, PLEK, PRDM8, PRR5L, RAB11FIP3, RDX, RIGI, RRAGC, SLC7A10, SMURF2, SNW1, SPIN1, TEK, TFAP2A, TGFB1, TLN1, TLR9, TMEM201, TRMT10C, TSC1, USP34

Column: NIHMS1554664-supplement-Sup_DataSet_4.xlsx-GO_PD_AB-Unnamed_82
Genes (52): ABI2, AGAP2, ARG1, ARK2C, BAG1, BARD1, BIRC2, C4BPB, CARD8, CCL21, CD8A, CENPA, CES3, CYP1B1, DCANP1, ECE1, EIF2S1, EXOSC3, FIG4, FOLR2, GPS2, HDAC1, KCNC4, MAP10, MAPK14, NOP53, NOXO1, NRP2, NTRK1, OTUD1, PARK7, PER2, PLEKHA3, PLEKHG2, PPP1R27, PPP1R36, PTK2B, RAB1A, RPS6KB2, RTP4, SLC5A6, SV2A, TACSTD2, TAPBPL, TARM1, TBCC, TOMM7, TRIM21, VAMP2, WASL, WSB1, YY1

Column: NIHMS1554664-supplement-Sup_DataSet_4.xlsx-GO_PD_AB-Unnamed_83
Genes (53): AGT, BMPR2, BRMS1L, CAMK1, CARD8, CDK10, CDKN1B, CLEC5A, CRTC1, CXCL9, DOCK7, EEF2, ENTPD4, ESYT2, EXOC1, F13A1, GART, HADH, HSPBP1, INS, ITGAV, KDM3A, KSR1, MCOLN2, NPM3, NR4A3, NUP62, ONECUT2, OSBPL9, PELI2, PPP1R14D, PPP1R2, PPP2R5D, RBM24, SCARB2, SENP8, SERPINE1, SFPQ, SIX3, SLC35A4, SLC52A1, SMAD4, SULT1B1, SZT2, TARBP2, TCP11, TIFAB, TRIM5, UBE2D3, UBE2R2, UCHL5, ZMYM2, ZNF385A

Column: NIHMS1554664-supplement-Sup_DataSet_4.xlsx-GO_PD_AB-Unnamed_84
Genes (50): APOA1, ARAP1, BBS2, CCN1, CD28, CDC20, CFHR5, CNGA3, DTX4, DUSP22, EFNA4, ERLIN1, FLT3, FOXA2, FTCD, GABARAPL1, GAPDH, GPLD1, GTPBP4, HAUS3, HSP90B1, HTR2B, IL5RA, KIF21B, LTBP2, MRTFB, MTOR, MTPN, MTTP, MYLK3, NFATC2, NPFF, NPY, PPP3CA, PTPN22, RARRES2, RBP4, RPE65, SAMSN1, SPG7, STAT5B, SYT4, TAF10, TFPI2, TMBIM6, UBE2G1, UBXN1, VAMP8, VAX2, ZNF354A

Column: NIHMS1554664-supplement-Sup_DataSet_4.xlsx-GO_PD_AB-Unnamed_85
Genes (48): BMPR1B, C5, CBLIF, CD1C, CD274, CUL2, CXCL10, DAP, DNAJB6, DYNLRB1, ELFN2, EVL, EXOC8, FBH1, FBXO5, FGD4, GNAL, GPS2, GPX3, GRIN1, ILK, INHBA, KDM5B, LEFTY2, MSH6, MYO10, NPFF, NPM1, PDE8B, PPP1R26, PRKCG, PRPF19, RAPGEF4, SALL4, SERPINE2, SGIP1, SGMS1, SKIC8, TGFB3, TNFRSF11A, TRIM24, TYW3, UBQLN1, USP35, USP54, UTP6, VPS33A, WNT2

Column: NIHMS1554664-supplement-Sup_DataSet_4.xlsx-GO_PD_AB-Unnamed_86
Genes (48): APP, ARRB2, ASH1L, ATG14, CCZ1, CSNK2A1, DNAJB2, DOCK8, EGF, EIF4G1, EREG, FBXO44, FCER1G, GDF7, GMFB, GOT1, HENMT1, HEY2, HS1BP3, ID3, KLF4, LRP1, MGMT, MRTFA, NGRN, NQO1, OTUB1, PDE4D, PDPK1, PHACTR1, PLIN5, PPP1R14A, PSD2, PTBP2, PTGES3L-AARSD1, RAB20, RNF141, SERPINE1, STX3, TAX1BP1, TCN1, TIMM23B, TMBIM6, TNFAIP3, TSPAN8, UBE2S, UNC13D, XCL1

Column: NIHMS1554664-supplement-Sup_DataSet_4.xlsx-GO_PD_AB-Unnamed_87
Genes (48): AKR1C1, ARF4, BBS2, BCL10, BIRC2, C1R, C5, CASC3, CD300A, CNR1, COA3, CREB3, DAB2IP, DLX1, DNAJB2, DPY30, DYNC2I1, E2F1, EFNB2, F2RL3, FGD2, FOXN4, GAR1, HBB, HTR1B, HTRA2, MAP1LC3B, NOD1, NUP50, PHACTR2, PML, PPP2CA, PROK1, PROX1, RELA, RNF122, SFPQ, SIGLEC15, SMAD9, STYX, SYTL1, UCHL3, UQCC3, USP39, USP44, VPS26A, WDR35, XCL2

Column: NIHMS1554664-supplement-Sup_DataSet_4.xlsx-GO_PD_AB-Unnamed_88
Genes (47): ACTA1, ACTR5, ACVRL1, ADORA2A, AGT, AIRE, APAF1, BMP4, BUD31, CALM1, CBL, CEP55, CPLX1, ENY2, FAF2, GATA3, GHRH, GNA12, IL10, INS, KMT2A, LEP, MAPKAP1, MBTPS1, MYO1C, NR5A2, OTUD3, PDCL3, PFKFB4, PFKL, PRR16, PTPN22, RCAN2, RPS27A, SEPSECS, SFRP2, SLC35B4, SPOCK2, SRMS, SULT1A1, TANK, TAS2R4, TBC1D2, TRIM37, WDR82, WDR83, XCL1

Column: NIHMS1554664-supplement-Sup_DataSet_4.xlsx-GO_PD_AB-Unnamed_89
Genes (47): ANXA11, ARID1A, BMP2, CENPT, CER1, COPS5, CREB1, CXCL12, DERL1, DOCK6, EPHA4, ESPNL, FBXO3, FCHSD1, FKBP15, FMOD, ITPKB, JAK2, MACROH2A1, NLRP12, NPHP1, OPTN, OTUD7A, PIK3C2G, PIKFYVE, PPP1R14C, PPP1R3B, PRKAR1A, PRMT9, PUS3, RNF138, RPS27L, SLC19A3, SMO, SNCA, SNTG1, SORL1, STAT5A, SUFU, SYNJ2BP, TACR3, TAF6, TYMS, UGT2B15, WDR45B, WNT9A, ZBTB7B

Column: NIHMS1554664-supplement-Sup_DataSet_4.xlsx-GO_PD_AB-Unnamed_90
Genes (46): ABITRAM, ARHGAP9, BYSL, CRB2, CTNND2, DESI2, DLX1, EZH2, FOXO3, GATA5, GBF1, GIPC1, IGF1R, KCTD10, KNG1, LEF1, MAP2K2, METTL2B, MKKS, MTHFR, MTOR, MYO10, MYO9B, NLRP3, PAK1, PHACTR4, PLAA, PPM1G, QSOX1, SALL1, SNAPIN, SNX21, ST18, STAG1, STXBP5L, SULT1A2, TOR1A, TPP2, TTBK2, UBXN2A, UCN2, USP38, VAMP2, YTHDF3, YWHAE, ZC3H8

Column: NIHMS1554664-supplement-Sup_DataSet_4.xlsx-GO_PD_AB-Unnamed_91
Genes (45): ALCAM, ANKRD1, BCL11B, C1QBP, CTSS, CYP2B6, DCUN1D5, DYRK2, F12, FBXO21, FBXO9, GHRH, GOT1, HARS2, HMGN3, HRG, IQGAP2, KCNJ2, KIF3A, LYST, PARK7, PDCD4, PDE1A, PENK, PIK3R5, PISD, PMEPA1, PPME1, PPP2R2D, PPP3CA, RANBP1, RNF40, RPS3, RSPO3, RXRA, SFRP4, SLC31A1, SPIRE2, TBC1D32, TNFRSF21, TRMT10B, USP45, USP50, VTN, WFS1

Column: NIHMS1554664-supplement-Sup_DataSet_4.xlsx-GO_PD_AB-Unnamed_92
Genes (46): ADAMTS12, ANKLE2, AP3B1, ARF1, BACH2, CCL7, CRYAB, CYP2F1, DRD2, EOMES, ERBB2, FBXL8, FBXW7, FGFRL1, FOXP2, GAS6, GNA12, GNRH1, INSR, KAT2B, KLF9, LEPR, MYC, NSD1, OIP5, PIWIL2, PLCD4, RAB17, RAB1A, SATB2, SDK1, SNX21, STAMBP, TARS1, TBC1D10A, TDG, TENM2, TERF1, TNN, TRIM14, TUBG1, TWF2, UBC, UBXN2B, USP47, WNT1

Column: NIHMS1554664-supplement-Sup_DataSet_4.xlsx-GO_PD_AB-Unnamed_93
Genes (47): ADA, ADAMTS12, AKT1, ARPIN-AP3S2, BIRC2, CCL2, CPLANE2, CYP2A13, DNMT3A, DRD2, EIF3E, FBXL4, GGA1, GPHA2, KDR, LMO7, LSM1, METTL17, NTRK2, PELO, PLCL1, PPARGC1A, PPP1R27, PPP2R2A, PREX1, PRICKLE1, PTK2B, RALB, RARS1, RIGI, SERPING1, SERPINI2, SLC5A6, SMO, SOX9, TGFB3, TIAM2, TIRAP, TM9SF2, TMBIM6, TRABD2B, TRAT1, UCHL5, USP22, USP32, VAV3, YTHDF2
